Paper: PMC12767245
Gene lists read by software from the paper's tables and supplementary files (Rummagene). Names were converted to human gene symbols, whatever the organism studied; row order is not kept.

Column: wjem-15-4-107843.nxml-Table_3-Biomarker
Genes (5): COMP IL10 IL1B IL6 MMP13
